Source: Rummagene, which extracts columns of genes from supplementary tables. Genes are given as human symbols even where the study used another organism, and not in the table's order.

Genes (25): AZGP1, PLIN1, NPR3, CRLS1, HPRT1, PTGDS, LIPE, FAS, FABP1, PDK4, PNPLA2, ADIPOQ, PCK2, LEP, ACSL1, PPIA, LCLAT1, GAPDH, DGAT2, PGS1, ADORA1, ACADL, NPR1, CIDEA, DGAT1
Column: JCSM-11-1614-s003.docx-0-Gene_Abbreviation
Caption: and PPIA. For gene names, PCR primers and other details, see Supporting Information, Table **S1**  Data S1. Method S1 Untargeted metabolomic and lipidomic analysis of EAT Table S1. PCR primers Table S2. Expression of selected genes in EAT Table S3. Drugs and other non‐physiological analytes in EAT extracts Table S4. Cardiolipin and phosphatidylglycerol species levels in EAT Table S5. Clinical variables, medication and plasma parameters in Cluster A4‐ and Cluster B4‐patients Table S6. Expression of selected genes involved in cardiolipin synthesis in EAT Figure S1. Chemical classes of all the analytes with known structure detected in EAT. Figure S2. Correlations between levels of CLs and PGs in EAT. Figure S3. Induction of EAT lipid metabolism linked to cachexia – formation and role of CL  Click here for additional data file

Genes (19): LIPE, FAS, PLIN1, ACADL, NPR3, PTGDS, NPR1, DGAT2, PNPLA2, DGAT1, PCK2, PDK4, ADIPOQ, AZGP1, LEP, ADORA1, FABP1, ACSL1, CIDEA
Column: JCSM-11-1614-s003.docx-1-Gene_name

Paper: PMC7749591
